Paper: PMC9389465
Source: Rummagene, which extracts columns of genes from supplementary tables. Genes are given as human symbols even where the study used another organism, and not in the table's order.

Column: fonc-12-933827.nxml--Subtypes
Caption: will try to elaborate on the expression of these GLUTs in endometrial cancer ( **Table 1**)  Expression of glucose transporters in endometrial cancerGLUT1GLUT2GLUT3GLUT4GLUT6GLUT8
Genes (5): SLC2A3, SLC2A2, SLC2A4, SLC2A1, SLC2A6
